Paper: PMC6113057
Source: Rummagene, which extracts columns of genes from supplementary tables. Genes are given as human symbols even where the study used another organism, and not in the table's order.

Column: NIHMS969375-supplement-Sup_Table_4.xlsx-Sheet7-Unnamed_1
Caption: Statistical source data is available in **Supplementary Table 4**
Genes (7): ALDOA, CREB1, GABPA, HK1, MT-ND4, SLC2A1, TFAM
